Source: Rummagene, which extracts columns of genes from supplementary tables. Genes are given as human symbols even where the study used another organism, and not in the table's order.

Genes (1232): AAGAB, AAK1, ABCA2, ABCD3, ABHD17A, ABHD17B, ABLIM1, ACAP3, ACSM5, ACTN1, ACVR2A, ADAM22, ADAMTS4, ADAP1, ADGRA1, ADGRB2, ADNP, ADRM1, AFAP1, AFAP1L2, AFF4, AFG3L2, AGBL5, AGFG1, AHNAK, AIDA, AKAP11, ALDOC, ALG13, ALKBH5, ALMS1, AMPH, ANK2, ANK3, ANKHD1, ANKIB1, ANKRD12, ANKRD29, ANKRD34A, ANKS1B, ANOS1, ANXA6, ANXA7, AP1S2, APC, APLP1, APPL1, AQP3, ARC, ARF4, ARGLU1, ARHGAP1, ARHGAP26, ARHGAP33, ARHGAP44, ARHGDIA, ARHGEF26, ARHGEF9, ARIH2, ARL10, ARL6IP1, ARLN, ARMC7, ARPC2, ARPC5, ARPP19, ASAH1, ASAP1, ASAP2, ASXL3, ATAD3A, ATAT1, ATF3, ATF6, ATG16L1, ATN1, ATP1B1, ATP2B2, ATP2C1, ATP5PO, ATP8A1, AUH, AUTS2, AZI2, B2M, B3GALNT1, B3GAT1, B4GALT5, BACE1, BACE2, BACH2, BCAR1, BCAS1, BCKDHA, BECN1, BEX4, BHLHE22, BIN1, BLTP3B, BNIP3, BPGM, BPIFA2, BRD3, BRPF3, BSCL2, BSG, BZW2, C11orf58, C12orf76, C14orf132, C17orf100, C18orf63, C1orf122, C1orf159, C1orf216, C3orf70, CA11, CABP1, CACNB4, CACNG4, CADM1, CADM3, CADM4, CADPS, CAMK1, CAMK2D, CAMK2N1, CAMKV, CAMTA2, CAP2, CAPNS1, CAPRIN1, CBLN2, CBR1, CBX4, CBX5, CBX6, CBY1, CCDC13, CCDC184, CCDC88A, CCDC92, CCK, CCN3, CCND2, CCNG2, CCNI, CCNY, CCNYL1, CCZ1, CD2BP2, CD63, CD9, CDC42, CDH13, CDH8, CDH9, CDK14, CDK18, CDK4, CDK8, CDKN1A, CELF3, CEND1, CENPB, CEP15, CEP170, CEP83, CEP89, CERS2, CERS6, CFDP1, CFL1, CHCHD10, CHD2, CHD3, CHGA, CHL1, CHN1, CHRFAM7A, CHSY3, CILK1, CIMAP1D, CIRBP, CIT, CKAP5, CLCN3, CLDN10, CLDN11, CLDND1, CLIP2, CLK2, CMTM5, CNIH2, CNP, CNPPD1, CNTFR, CNTN2, CNTNAP1, COA1, COG3, COL11A1, COL11A2, COL3A1, COL9A2, COMMD3, COMMD7, COPA, COPRS, COPS7A, COPZ1, CORO1C, CORT, COTL1, COX5A, COX6C, CPLX1, CPLX2, CPNE2, CPNE7, CRADD, CRBN, CREB3L1, CREM, CRIP2, CRMP1, CRTC1, CSK, CSMD2, CSNK2A3, CSPG5, CSRP1, CST3, CT47B1, CTBP2, CTDNEP1, CTDSP2, CTDSPL2, CTIF, CTNNA2, CTNNBL1, CXADR, CXCL14, CXXC4, CXorf38, CYB5D1, CYC1, CYFIP1, CYP51A1, DAAM1, DAB1, DBN1, DBNDD2, DCX, DDRGK1, DDX39B, DDX47, DEAF1, DEK, DENND6A, DFFA, DGKZ, DHCR24, DHCR7, DIAPH1, DIAPH2, DIO3, DIRAS2, DLG2, DLG5, DLGAP1, DLGAP4, DMAC2, DNAJA1, DNAJC15, DNAJC16, DNER, DNM1, DNM2, DNM3, DOK1, DOK5, DPYSL2, DPYSL3, DPYSL4, DPYSL5, DRAXIN, DTD1, DTNA, DUOXA1, DUSP10, DUSP14, DUSP3, DUSP7, DYNC1H1, DYNC1I2, DYNC2I1, DYNLL1, DYNLL2, E2F3, EDF1, EDIL3, EFEMP2, EFR3A, EGFL7, EGR1, EIF2B5, EIF2S2, EIF3F, EIF3L, EIF4EBP2, EIF4G1, EIF4G2, ELAVL3, ELL2, ELMOD1, ELOVL1, EMC7, EML1, EMSY, ENAH, ENDOG, ENOPH1, ENPP2, ENPP6, EPB41L3, EPHX1, ERFE, ERGIC1, ESRRG, ETFDH, ETHE1, ETV5, EXTL1, EYA3, FA2H, FABP5, FABP7, FADS1, FAIM2, FAM13B, FAM163B, FAM171A2, FAM234A, FAM50A, FARP1, FARS2, FASN, FBN1, FBXO3, FBXO32, FBXW11, FCHO1, FDFT1, FDPS, FGB, FGF13, FGFR1OP2, FIS1, FKBP4, FLI1, FMN2, FMNL2, FN1, FNBP1L, FNTA, FOXL2NB, FOXP1, FRA10AC1, FRMD4A, FRY, FSD1, FTO, FUBP1, FUNDC2, FXYD6, FXYD7, FYN, FYTTD1, GABARAP, GADD45GIP1, GAL3ST1, GAP43, GATA4, GATB, GEMIN7, GET1, GIGYF1, GIPC1, GJC1, GLRA2, GLRB, GLRX2, GLUL, GLYR1, GNAI2, GNAI3, GNAQ, GNAZ, GNB1, GNG2, GNG7, GNG8, GNL1, GOLGA7, GOT1, GPAM, GPCPD1, GPR161, GPR180, GPR21, GPR26, GPR37, GPRIN1, GRAMD4, GRAP2, GRB2, GRHPR, GRIA2, GRIN2B, GRIN3A, GRM1, GRP, GSN, GSTZ1, GTF3A, GUCY1A2, GUCY1B1, GUK1, H1-0, H1-4, H1-7, H2BC4, H3-3A, H3-3B, HCN3, HCST, HDAC2, HECW1, HECW2, HEG1, HIKESHI, HINFP, HINT2, HIPK2, HLA-DRB1, HLA-E, HMGB1, HMGB2, HMGCS1, HNRNPA0, HNRNPA2B1, HNRNPU, HNRNPUL1, HP1BP3, HSD17B1, HSPA12A, HSPA2, HSPA5, HSPA9, HSPB8, HUWE1, HYCC1, ICAM1, ID2, IDH2, IFFO2, IFI6, IGSF3, IGSF8, IKBKB, IL4I1, ILF3, ILKAP, INA, INF2, INTS6, IP6K1, ISLR2, ITGB1, ITPK1, IVD, IVNS1ABP, JPT1, JUNB, KARS1, KAT2B, KAT7, KBTBD6, KCNA2, KCNA6, KCNAB1, KCNAB2, KCNC3, KCNF1, KCNIP2, KCNIP3, KCNJ9, KCNK1, KCNK10, KCNK12, KCNQ5, KCTD17, KDM4B, KIAA0930, KIF1A, KIF5B, KIFBP, KIR3DL1, KIRREL1, KLHDC8A, KLHL1, KLHL26, KLHL27, KMT5B, KRT222, KRT8, KRTAP10-10, KRTCAP2, KSR2, KYAT1, L1CAM, LAMC1, LAMP1, LAMTOR4, LANCL1, LATS1, LCE3A, LCMT1, LDB1, LDHA, LDHB, LEPROTL1, LHFPL3, LHPP, LHX2, LIMCH1, LMBRD1, LMNA, LMTK1, LONP1, LPAR1, LRFN1, LRRC8C, LRTM2, LSM4, LYPLA1, MACF1, MACO1, MADD, MAG, MAGED2, MAGEF1, MALRD1, MAP1A, MAP3K4, MAP4, MAP4K4, MAP6D1, MAP7, MAP7D1, MAPK3, MAPK8IP1, MAPK9, MAPRE2, MAPT, MARCKS, MARCKSL1, MAST1, MAST2, MBD3, MBNL2, MBP, MCAM, MCOLN1, MCTS1, MDH1, MDM4, MDN1, MEAF6, MED13L, MED8, MEF2C, MEIS2, MEIS3, MGLL, MICAL3, MID1IP1, MIF, MKNK2, MLLT3, MLST8, MMD2, MMP21, MOAP1, MOB1A, MOBP, MOG, MPC1, MPPED1, MRGPRE, MRPL10, MRPL3, MRPL33, MRPL4, MRPL54, MRPS33, MSI2, MT3, MTCL2, MTCL3, MTIF2, MXD4, MYC, MYO16, MYT1L, MZT1, MZT2B, NAA10, NAA20, NAB2, NACAD, NAP1L2, NAP1L4, NAPB, NAPG, NASP, NAV1, NBEA, NCAM1, NCAN, NCBP1, NCOA1, NCOA3, NCOA6, NCOR1, NCOR2, NCS1, NDFIP2, NDRG2, NDST1, NDUFA10, NDUFA12, NDUFAB1, NDUFB2, NDUFC1, NDUFS3, NDUFV1, NECAB3, NEDD4L, NEK4, NENF, NEO1, NETO2, NEUROD6, NFASC, NFAT5, NFIB, NFXL1, NGLY1, NICOL1, NIN, NKAIN2, NKX3-1, NMNAT2, NOL12, NOL4, NOL4L, NONO, NPM1, NPTX2, NPTXR, NR2F1, NR2F6, NR4A1, NRBP2, NRCAM, NRG2, NRGN, NRIP2, NRN1, NRSN1, NRSN2, NRXN1, NRXN3, NSD3, NSF, NSG1, NSG2, NSMF, NSRP1, NT5DC2, NUAK1, NUBP2, NUCB1, NUCKS1, NUCLEOLIN, NUDT11, NUDT4B, NUDT5, NUP62, NUP93, NXPH3, ODC1, OFD1, OLA1, OLFM1, OLIG2, OMG, OPALIN, OPTC, OR2G6, OST4, OTUD3, OVOL1, PAAF1, PABPC1, PABPC3, PABPC4, PACRGL, PACS2, PACSIN1, PADI2, PAFAH1B3, PAGR1, PAM, PAQR4, PAQR6, PARM1, PATZ1, PC, PCBP4, PCDH19, PCDH9, PCM1, PCMT1, PCNX4, PCSK1, PCSK6, PDE1C, PDHX, PDIA4, PDPN, PDRG1, PDXDC1, PDZD11, PEA15, PELI1, PET100, PFDN5, PFKL, PFN1, PFN2, PGP, PGRMC1, PHC2, PHC3, PHF14, PHF24, PHF3, PHLDA1, PHLDB1, PHLPP1, PHYHIP, PI4KA, PIGK, PIGO, PIK3R1, PIK3R2, PIP4K2A, PIP4K2C, PKIA, PKIG, PKMYT1, PLBD2, PLK2, PLLP, PLP1, PLPBP, PLPPR1, PLPPR2, PLPPR3, PLXNB3, PMEL, PMP2, PNCK, PNO1, PNPLA6, PODXL2, POU3F3, POU6F2, PPDPF, PPIB, PPIP5K2, PPM1B, PPM1G, PPP1R14B, PPP1R7, PRDM2, PRDX1, PREB, PRIMA1, PRKAR1B, PRKAR2B, PRKCB, PRMT1, PRMT2, PROKR2, PRPF31, PSAT1, PSD2, PSIP1, PSMD12, PSMD5, PTGDS, PTMA, PTP4A1, PTPN23, PTPN6, PTPRA, PTPRD, PTPRZ1, PURA, PURB, PWWP2B, PXMP2, QDPR, R3HDM4, RAB11A, RAB14, RAB1B, RAB33A, RAB4A, RAB5B, RABAC1, RABGGTB, RAC1, RAC3, RACK1, RAD23A, RAD23B, RALA, RALGDS, RALY, RAP1GDS1, RAP2A, RAPGEF1, RASD1, RASGRP2, RASL10A, RAVER1, RAVER2, RBM17, RBM24, RBM25, RBM6, RBM8A, RBMS2, RBX1, RC3H2, RCAN1, REEP1, RELL2, RFPL4B, RGS11, RGS4, RHEB, RHOBTB3, RICTOR, RILPL1, RIMBP2, RIMKLB, RMND5A, RNASET2, RNF130, RNF146, RNF181, RNF20, RNF41, ROBO1, ROGDI, RPH3A, RPL11, RPL13, RPL14, RPL15, RPL17, RPL18, RPL18A, RPL23, RPL26, RPL27, RPL28, RPL30, RPL35A, RPL37, RPL41, RPL5, RPL8, RPLP0, RPLP2, RPP25, RPS12, RPS17, RPS18, RPS19, RPS2, RPS26, RPS3, RPS4X, RRP1, RTL6, RTN1, RTN4, RUFY3, RUNDC3A, RUNX1T1, S100A1, S100A10, S100A4, SALL1, SAP18, SAT2, SATB1, SATB2, SBF2, SCD, SCD5, SCHIP1, SCN1B, SCN2A, SCN2B, SCN3A, SCP2, SCYL2, SDC2, SDC3, SDF4, SDHB, SEC11C, SEC23A, SEC24A, SECISBP2L, SELENOP, SELENOW, SEMA3A, SEMA3G, SEMA4D, SEMA4G, SEMA6A, SEPTIN4, SEPTIN5, SEPTIN8, SERINC1, SERINC5, SERPINF1, SESN3, SF3B1, SF3B2, SF3B3, SFPQ, SGCB, SGIP1, SGK1, SH3GL1, SH3GL3, SH3GLB1, SHF, SHISA4, SHTN1, SIRPA, SIRT2, SIRT6, SIX1, SKA2, SLBP, SLC12A2, SLC16A14, SLC17A6, SLC17A7, SLC18A2, SLC1A2, SLC1A3, SLC22A10, SLC24A2, SLC24A3, SLC25A1, SLC25A23, SLC25A3, SLC25A4, SLC25A5, SLC35E3, SLC38A5, SLC3A2, SLC44A1, SLC44A5, SLC5A10, SLC71A1, SLC8A2, SMAD2, SMC1A, SMCO3, SMG1, SMIM15, SMNDC1, SMPD4, SMS, SMURF1, SMYD4, SNCB, SND1, SNPH, SNRPD3, SNX14, SNX17, SNX7, SNX9, SORCS1, SOX10, SOX11, SOX3, SOX4, SOX8, SP2, SPCS3, SPON1, SPPL3, SPRED1, SPRED2, SPTAN1, SRCAP, SREBF2, SRGAP3, SRPK2, SRSF9, SS18L2, SSBP2, SSTR1, STARD7, STAT3, STIM1, STIP1, STK40, STMN1, STMN2, STMN3, STRADA, STRIP2, STRN, STUM, STX16, STX8, SUGP2, SULT4A1, SVIP, SYBU, SYN2, SYNJ1, SYNPO, SYS1, SYT13, SYT4, SYT6, SYVN1, TAFA1, TAS2R20, TASOR, TBC1D13, TBC1D14, TBCA, TBCC, TBR1, TCEAL1, TCP11L2, TENM2, TERF2IP, TEX264, THRA, THSD7A, THTPA, THUMPD2, THY1, TIMM17B, TIMP2, TIPIN, TIPRL, TLE7, TM6SF1, TMA7, TMBIM6, TMCO6, TMED2, TMEFF1, TMEM121B, TMEM145, TMEM150C, TMEM163, TMEM178A, TMEM184B, TMEM231, TMEM271, TMEM59, TMLHE, TMSB10, TMTC3, TNFAIP8, TNIK, TNKS2, TNPO2, TOGARAM1, TOMM70, TOP2B, TOP6BL, TOPBP1, TP53INP2, TPI1, TPM3, TPM4, TPPP, TPPP2, TRA2B, TRIM2, TRIM28, TRIM37, TRIO, TRIQK, TRIR, TRPC1, TSC22D4, TSHZ1, TSPAN14, TSPAN3, TTC17, TTC38, TTC9, TTLL1, TTPAL, TUBA1C, TUBA4A, TUBB, TUBB3, TUBB4A, TUBG2, TUFM, TUSC3, TVP23A, TXNDC17, TYRO3, UBA2, UBA3, UBE2A, UBE2K, UBE2N, UBE2QL1, UBL3, UCHL1, UGT8, UHMK1, ULK2, UNC79, UPK3BL1, UQCC1, UROD, USP15, USP17L17, USP33, UTP14C, UTRN, VAMP3, VAMP5, VCP, VDAC3, VEZT, VGF, VMA22, VPS13C, VPS16, VPS28, VPS4A, VSTM2L, VTA1, VTI1B, VXN, WASF1, WASF3, WDR13, WDR41, WDR47, WDR6, WNT7A, WNT7B, WSB1, WTAP, XKR4, XPOT, XRN2, XYLT1, YAF2, YBX1, YIPF5, YPEL1, YPEL5, YWHAE, ZBTB7A, ZC2HC1A, ZC4H2, ZCCHC12, ZCCHC14, ZDHHC15, ZDHHC22, ZEB2, ZER1, ZFAND3, ZFTA, ZMAT4, ZNF236, ZNF250, ZNF365, ZNF385A, ZNF43, ZNF445, ZNF484, ZNF488, ZNF512, ZNF567, ZNF625, ZNF654, ZNF697, ZNF704, ZNF787, ZNRF1, ZSCAN18
Column: 41467_2024_49524_MOESM4_ESM.xlsx-S2A_Heatmap-HGNC_Symbol

Genes (832): ABCC10, ABI1, ABI2, ACACA, ACACB, ACKR3, ACLY, ACOX1, ACSS2, ACVR1, ACVR2B, ADAM17, ADARB2, ADCYAP1, ADORA2A, ADRA1A, ADRA1B, ADRA1D, AFAP1, AGT, AHI1, AHNAK, AKIRIN2, AKT1, ALB, ALDH2, ALKBH5, ALS2, AMBRA1, AMPH, ANAPC1, ANGPT2, APEX1, APOE, APOL6, APOM, APP, AQP7, AR, ARG1, ARHGAP29, ARHGEF25, ARMC10, ARRB1, ASCL1, ASS1, ATF4, ATF6B, ATG5, ATN1, ATOH7, ATP5IF1, ATP7A, ATP7B, B3GAT2, BACE1, BARHL2, BARX1, BARX2, BBC3, BCAP31, BCAR1, BCKDK, BDNF, BFAR, BHLHE40, BMP7, BMPR2, BPHL, BPIFB1, BRAF, BRD2, BRD4, BRD7, C1orf35, C9, C9orf72, CAB39L, CABLES1, CACNA2D2, CALCA, CALR, CAMK4, CAMLG, CAPRIN1, CAV1, CBFA2T3, CBX2, CCN1, CCND1, CCND2, CCNH, CCNI, CD24, CD28, CD38, CDC14A, CDC14B, CDC45, CDH1, CDH5, CDK19, CDK5, CDKN1B, CDKN2A, CDT1, CEBPB, CERS2, CERS3, CERS4, CERS5, CGA, CHAF1A, CHD8, CHGB, CHL1, CHRM1, CHRM2, CIP2A, CLCNKB, CLDN10, CLDN6, CLOCK, CLPP, CLSTN1, CNBP, CNOT9, CNTNAP2, COL10A1, COL4A3, COPS5, COPS8, CPE, CPT1B, CRBN, CREB1, CREB3L2, CREM, CRTC2, CSDE1, CSF1, CSF1R, CSF2RA, CSF3, CST5, CTBP1, CTBP2, CTCFL, CTH, CTNNB1, CTNNBIP1, CTSG, CTU1, CUEDC2, CUL9, CWH43, CX3CL1, CXXC1, CYB5R4, CYFIP1, CYP3A4, CYP7A1, DAB2IP, DAG1, DCC, DCX, DDX17, DDX25, DDX3X, DDX5, DEAF1, DGAT2, DGCR8, DHX8, DIS3L2, DLX1, DMD, DNASE1L3, DNMT3A, DNMT3B, DOCK1, DOT1L, DRD1, DSCAM, DSCAML1, DSG2, DSTYK, DUOXA1, DYSF, E2F1, E2F4, E2F5, ECM1, ECT2, EDN1, EDNRA, EEF1A1, EGF, EGFR, EGR1, EGR2, EGR3, EHHADH, EHMT2, EIF2AK3, EIF2AK4, EIF2B3, EIF2B5, EIF3E, EIF3M, EIF6, ELAVL3, ELAVL4, ELF5, ELL, ELOA, ELOVL2, ELOVL5, EN1, ENSA, EOMES, EPHA2, EPO, ERBB2, ERBB3, ERF, ERG, ERMN, ERN1, ERN2, ERVW-1, ESR1, ESR2, ESRRA, ETF1, ETS1, ETV5, EZH2, F10, F2, F2RL3, FAAH, FANCA, FANCD2, FARP2, FBXL16, FBXW7, FDFT1, FERMT2, FEV, FEZF2, FGF19, FGF2, FGF7, FGFR1, FKBPL, FLI1, FMR1, FOLR1, FOS, FOXA1, FOXG1, FOXO3, FOXO4, FOXQ1, FSHB, FUBP1, FUS, FXYD1, GABBR2, GADD45G, GAS2L3, GAST, GATA1, GDF2, GDNF, GFAP, GFER, GH1, GLB1, GLDC, GLDN, GLI1, GLIPR1, GMEB2, GNAQ, GNAS, GNB2, GNG13, GNL2, GNRH1, GPER1, GPR148, GPR174, GPS2, GPSM1, GRIN3A, GRM3, GRN, GSTO1, GTF2H4, GTF2I, H1-6, H2BC17, H4C16, HASPIN, HAVCR1, HDAC1, HDAC3, HDAC4, HDAC5, HDAC7, HECTD2, HEPH, HGF, HIC1, HIF1A, HLX, HMG20A, HMG20B, HMGA1, HMGXB4, HNF4A, HNRNPA2B1, HNRNPH1, HOXA10, HOXA4, HOXB4, HRAS, HSD17B4, HSF1, HSPA5, HSPA9, HTT, HUWE1, IAPP, IDH1, IDH2, IFITM1, IGF1, IGF2, IGFBP3, IKBKB, IL15, IL2, IL3, IL5, IL9, ILF3, ILK, ING3, INHA, INHBA, INHBE, INPP5F, INS, INSIG1, INSIG2, INSR, INTS11, IPMK, IPO7, IREB2, IRS1, ITGB8, JADE1, JAK2, JARID2, JUN, JUP, KAT2A, KAT5, KCND2, KCNJ2, KCNT1, KDELR1, KDM1A, KDM3B, KDM4B, KDM5B, KIF15, KIF26A, KIF3A, KL, KLB, KLF15, KLF3, KLF6, KMT2A, KPNB1, KRAS, KRT5, LAMC1, LARP1, LEP, LEPR, LGALS1, LGR4, LIF, LIN28A, LIN28B, LIPE, LMNA, LMNB1, LMO7, LMTK3, LONP1, LRRC4, LY6H, LYL1, MAGT1, MAOB, MAP1B, MAP2K1, MAP2K2, MAP2K5, MAP2K7, MAP3K1, MAP3K12, MAP4K4, MAPK3, MAPK7, MAPK9, MAPT, MASTL, MAX, MBD3, MBNL2, MBOAT7, MBTPS1, MCRS1, MDM2, MDM4, MECP2, MEF2C, MESP1, MESP2, METTL14, MFSD2A, MIEF2, MITF, MKNK1, MLLT3, MLXIPL, MMP12, MMP3, MNT, MPZ, MRTFA, MRTFB, MTA3, MTBP, MTDH, MTM1, MTOR, MXD1, MXD3, MXD4, MYADM, MYBL2, MYC, MYCBP, MYCL, MYCN, MYCT1, MYL2, MYOC, MYOCD, MYOD1, MYRF, NAB2, NACC1, NANOG, NCAM1, NDP, NELFB, NET1, NEUROD2, NEUROD6, NEUROG1, NEUROG3, NF1, NFASC, NFE2L2, NFIC, NFKBIA, NFU1, NFYA, NGEF, NGF, NKX2-1, NKX3-1, NLGN1, NME1, NOCT, NOP2, NPC1, NPM1, NPR1, NPSR1, NR1D1, NR2E1, NR3C1, NR3C2, NRCAM, NRG1, NRXN2, NSD2, NSMCE3, NSUN2, NSUN6, NTRK2, NUBPL, NUMBL, NUPR1, NUS1, OBP2B, OGA, OGT, OLIG1, OMP, ONECUT1, OPHN1, OSM, OVOL2, OXT, P2RY2, PALMD, PAX3, PAX4, PAX7, PAXIP1, PBX1, PC, PCGF2, PCYT1A, PDE3A, PDE8A, PDGFB, PDLIM2, PDPK1, PDX1, PDZK1IP1, PELP1, PEX5L, PFDN4, PGR, PIAS1, PIGG, PIM1, PIN1, PITX2, PIWIL2, PKD1, PKM, PLAC8, PLAUR, PLN, PLP1, PLSCR1, PML, PMM2, PNN, PNO1, POLG, POLR2A, POLR3G, POU2F2, POU3F1, POU3F2, POU4F1, PPARA, PPARD, PPARG, PPARGC1A, PPARGC1B, PPDPF, PPP2R3A, PPP2R5E, PPP3CA, PPP5C, PRAME, PRDM2, PRDM4, PREX1, PRKAA1, PRKAA2, PRKAG3, PRKCG, PRKN, PRL, PRMT1, PROM1, PRPF19, PRPF31, PSEN1, PSEN2, PSMA2, PSMC4, PSMD10, PSMD6, PSMD7, PSMD9, PSME3, PTBP1, PTEN, PTGES, PTK7, PTN, PTP4A1, PTP4A3, PTPA, PTPRR, PUM1, PURA, QKI, RAB22A, RAC2, RAD21, RAD9A, RAE1, RAF1, RAP1GDS1, RASGRP2, RASSF1, RASSF5, RBBP8, RBM20, RBMS1, RBMS3, RCOR2, REEP5, REL, RELN, REST, RETN, RFX1, RFX2, RFX3, RGCC, RGS19, RHEB, RHO, RHOBTB2, RHOC, RHOU, RIC8A, RICTOR, RLIM, RNF130, RNF139, RNF5, ROCK1, ROR1, RPL11, RPL21, RPL22, RPL37, RPS20, RPTOR, RRP1B, RTN4, RUNX3, S100A11, S100A8, S100A9, S100P, SAFB, SAFB2, SAG, SALL4, SAV1, SBDS, SCAP, SCD5, SCML2, SEC24A, SEL1L, SEMA7A, SERPINA6, SERPINB5, SETBP1, SF1, SFPQ, SGK1, SGPP2, SH3GL1, SH3KBP1, SH3TC2, SIGLEC8, SIM2, SIN3A, SIN3B, SIRT6, SIX1, SKI, SKP2, SLC17A6, SLC17A7, SLC25A12, SLC27A6, SLC2A3, SLC6A12, SLC8A1, SLITRK5, SMAD2, SMAD3, SMAD7, SMAP2, SMC3, SMO, SMYD1, SNAI1, SNAI2, SNCA, SOD1, SORL1, SOX10, SOX2, SOX6, SOX9, SP1, SP100, SP110, SPEG, SPOP, SPP1, SPRY1, SPRY2, SPTBN1, SPTBN2, SPTBN4, SREBF1, SRF, SRSF1, SSBP2, SSRP1, STIM1, STK11, STK24, STXBP3, SUPT16H, SUPT5H, SURF4, SUZ12, TAL1, TAMALIN, TARDBP, TCF20, TCF4, TCF7L2, TDG, TEAD1, TEAD4, TFAP4, TFDP2, TFPI2, TFRC, TGFB1, TGFB3, TGFBRAP1, TGIF2, TGS1, TH, THEM6, TLE1, TLE3, TLX3, TMEM106C, TMPO, TNC, TNF, TNFRSF8, TNR, TOPORS, TOR1A, TP53, TP63, TP73, TPPP2, TRAF7, TRAPPC1, TRIM21, TRIM31, TSC2, TSG101, TWF2, TWIST1, TYMS, UBE2E1, UBL5, UCHL1, UCP1, ULK1, UQCC3, USF1, USP1, USP28, USP49, VAMP8, VCP, VEGFA, VLDLR, VPS18, VTI1B, WBP2, WFDC1, WNK3, WNT3A, WSB1, WT1, XBP1, XPO7, YAP1, YARS2, YY1, ZBTB1, ZBTB33, ZBTB5, ZBTB7C, ZBTB8A, ZC3H13, ZEB1, ZFHX3, ZHX2, ZMPSTE24, ZNF148, ZNF207, ZNF217, ZNF613, ZSCAN18, ZYX
Column: 41467_2024_49524_MOESM7_ESM.xlsx-Table_S5-Upstream_Regulators

Genes (1045): ABHD12, ABI3, ACCS, ACER2, ACO2, ACOT4, ACOT9, ACSM4, ACTMAP, ACY3, ADAD2, ADAM8, ADAMTS4, ADAMTSL3, ADAT1, ADAT2, ADCK1, ADCY9, ADGRG6, ADGRG7, ADISSP, ADORA2A, ADPRH, ADRB1, AEN, AIF1L, AIRE, AKAP1, AKR1C8, ALAD, ALDH16A1, ALDH4A1, ALDH8A1, ALKBH5, ALOX15, ALPK2, AMBN, AMOT, ANAPC15, ANAPC4, ANGEL2, ANKEF1, ANKRD10, ANKRD31, ANKRD62, ANKS4B, ANLN, ANXA11, AP1S2, AP2A1, AP3M1, AP3S1, APBB1IP, API5, APLN, APOO, ARHGAP36, ARMC9, ARSA, ASB18, ASIC3, ASPNAT, ASPSCR1, ATF2, ATG10, ATG13, ATG16L2, ATG4A, ATG4C, ATG5, ATP1B3, ATP6AP2, ATP6V0A4, ATP8B3, ATXN1L, B3GNT3, BACE1, BATF2, BBOF1, BCAS2, BCR, BEND3, BNIP2, BNIP3L, BRME1, BRMS1, BSPRY, C10orf90, C12orf42, C12orf56, C17orf113, C18orf21, C18orf63, C19orf25, C19orf44, C1orf122, C5orf22, C9orf152, CA13, CA14, CABP7, CACNA1F, CACNG5, CALCB, CALCOCO1, CAPRIN2, CARD14, CARNS1, CARS2, CATSPERZ, CAV1, CAV2, CBL, CBX1, CBX5, CBX7, CBY3, CCDC122, CCDC163, CCDC18, CCDC181, CCDC191, CCDC59, CCDC66, CCDC77, CCDC97, CCL24, CCL25, CCNA2, CCNH, CCNJ, CCNT2, CCS, CCT6B, CD163, CD163L1, CD22, CD300C, CD300LD, CD4, CDC25A, CDC42EP1, CDH24, CDK3, CDK6, CENPB, CENPW, CEP290, CEP57L1, CETN2, CFAP263, CFAP298, CFAP418, CFAP74, CFAP97, CHAC2, CHAD, CHADL, CHD1L, CHD4, CHEK1, CHLSN, CHRAC1, CHST3, CIAO3, CIDEA, CILP, CIMIP2C, CIROZ, CIRSR, CKAP2L, CLCA1, CLCC1, CLCN7, CLCNKB, CLDN10, CLDND2, CLMB, CLN6, CLUH, CMTM5, CMTM7, CNFN, COA5, COLGALT2, COMMD3, COMMD5, COPE, COPG2, COPS4, COPZ2, CORO2B, COX11, COX20, COX4I1, COX7A1, CPS1, CPT1B, CPT1C, CPVL, CRADD, CRELD2, CRLF1, CRYBA1, CRYBB2, CRYGD, CRYL1, CRYZL1, CSRP2, CTNNA3, CTTNBP2NL, CUEDC1, CWH43, CXCL12, CYB5D2, CYP1A1, CYP2B6, CYP3A4, CYP3A43, CYTIP, D2HGDH, DAPK2, DBF4, DBNDD2, DCLRE1C, DCT, DDRGK1, DDX52, DDX54, DEDD2, DELE1, DENND11, DENND4B, DEPDC1B, DEXI, DGCR2, DHDH, DHH, DHRS7B, DNAJC3, DNASE1L1, DOK3, DPM1, DPY30, DRC4, DSCAML1, DSG4, DUSP15, DYNC1I2, DYNC2I1, DYNLL2, DYRK1B, ECHDC2, ECI1, EDRF1, EEIG1, EFCAB13, EFCAB7, EFHD1, EFHD2, EGLN2, EHD2, EHD3, EIF1AD, EIF3J, EIF4EBP2, ELAVL4, ELK4, ELMOD3, EME2, ENOX2, ENPEP, ENPP3, EPC1, EPN1, ERCC2, ERFE, ERFL, ERI2, ERICH1, ERICH3, ERMAP, ERMARD, ERP29, ESAM, ETFBKMT, EXT1, FA2H, FAAH2, FABP5, FABP7, FAH, FAM178B, FAM222A, FAM228A, FAM3C, FAM53B, FANCC, FANCD2, FANCG, FBP2, FBXL14, FBXO2, FBXO24, FBXO28, FBXO36, FBXW5, FERMT1, FGF6, FGF7, FGGY, FIRRM, FIS1, FIZ1, FKRP, FLRT1, FOLH1, FREM1, FSAF1, FUOM, FUT1, GAA, GABPB2, GADL1, GAL3ST1, GALNS, GALNT6, GAMT, GARIN1A, GAS6, GBX2, GEN1, GET1, GGH, GHDC, GJB1, GJC2, GK, GLRX2, GLYATL1, GNA12, GNAI1, GNG7, GNRH1, GOLT1B, GP6, GPAA1, GPAT2, GPBAR1, GPR88, GRM6, GSDME, GTF2B, GTF2H4, GUCD1, GUCY2D, H1-10, HAGHL, HAVCR2, HDAC11, HDGF, HDHD3, HDX, HEMK2, HGD, HHIP, HHLA2, HIBCH, HIP1, HJURP, HLA-DMA, HLA-DOA, HLA-F, HMCES, HMGB1, HMGCL, HMGN3, HMSD, HNRNPA2B1, HNRNPDL, HNRNPH1, HNRNPH3, HOXD1, HPSE2, HRH3, HSD17B11, HSD3B7, HSPA5, HSPB6, HTATIP2, HTRA3, ICAM1, IDH2, IDNK, IFT20, IFT27, IFT80, IK, IL17D, IL17RA, IL1RAP, IL4I1, ILRUN, IMPG2, INAFM2, INAVA, INHA, INSYN1, INTS4, IQANK1, IQGAP3, IRAG1, IRX1, IRX2, ISL1, ISM1, ITGA11, ITGA9, ITIH1, ITPK1, IZUMO2, JAM2, JOSD2, JRK, JRKL, KATNA1, KATNBL1, KCNG2, KCNK17, KCNK3, KCTD11, KCTD14, KCTD20, KCTD21, KIAA1755, KIN, KIRREL3, KLF15, KLF6, KLK1, KLK15, KLK6, KLKB1, KLRC1, KMT5B, KMT5C, KY, LAMB1, LAMTOR1, LDLRAP1, LEUTX, LHPP, LHX1, LHX8, LIMD1, LINS1, LIPT1, LLGL2, LOXL4, LPAR1, LRCH2, LRMDA, LRRC19, LRRC3B, LRRC40, LRRC55, LRRC56, LRRC66, LRRFIP1, LRRIQ4, LTC4S, LTO1, LUC7L3, LY6K, LYPLA2, LYRM1, LYRM7, LZTFL1, MAL, MALL, MANBA, MAP2K3, MAP4K3, MAST4, MAVS, MBD3, MCM2, MED11, MED21, MED28, METRN, METTL25B, MFSD8, MIER2, MLST8, MMP21, MMP9, MMUT, MOB3B, MOG, MPG, MPHOSPH10, MPP2, MRPL10, MRPL17, MRPL39, MRPL54, MRPL55, MRPS31, MSL3, MSLN, MTERF1, MTERF2, MTSS2, MUC13, MVB12B, MVK, MXD4, MYBPC2, MYCT1, MYEF2, MYH14, MYL7, MYO3A, MYOC, MZB1, NAA16, NAA60, NAALAD2, NACC1, NACC2, NAF1, NAIP, NALF2, NANP, NARS2, NATD1, NDUFA2, NDUFAF5, NDUFS6, NDUFS7, NDUFS8, NECTIN3, NEDD9, NFIL3, NGFR, NIPAL4, NIPSNAP3B, NIT2, NKX2-1, NLRP14, NLRX1, NME5, NOP14, NOP53, NPAT, NPC1L1, NPHP4, NPRL3, NPW, NQO1, NR1H2, NRBF2, NRIP2, NRP1, NSUN7, NT5C3B, NT5DC1, NTN1, NUCB2, NUDT1, NUDT19, NUDT5, NUDT9, NUP107, NUP42, NUP54, OASL, OAT, OCIAD2, ODAD3, ODF2L, OGDH, OGFOD1, OGT, ONECUT1, OPALIN, OR2M4, OSBPL3, OSCAR, OTUD5, OTX2, OVGP1, OXR1, OXTR, P2RX3, P2RY6, P3H1, PABPC3, PACS2, PAH, PAIP2B, PAQR6, PARP2, PATE2, PATL2, PDE4D, PDE6B, PDE6G, PDK1, PDK2, PDLIM2, PDPK1, PEA15, PEF1, PERM1, PEX11G, PEX3, PFKFB1, PGBD1, PGGHG, PGRMC2, PHF23, PIGB, PIH1D1, PIK3R5, PJVK, PLA2G12A, PLAAT3, PLD6, PLEK, PLEKHF1, PLEKHH3, PLPP2, PMP2, PNLDC1, PNN, PNPO, POGLUT3, POLB, POLD1, POLD2, POLI, POLK, POLM, POLR2E, POLR3F, POLRMT, POMC, POMGNT2, POMP, POPDC2, PPA1, PPARG, PPARGC1B, PPCDC, PPFIBP1, PPIL3, PPP1CA, PPP1R16B, PPP1R1B, PPP1R3F, PPP2R5D, PPP6R1, PPT1, PRDM10, PRIMA1, PRKX, PROP1, PRPF18, PRPF39, PRRC1, PRRC2A, PRSS21, PRXL2A, PSD4, PSMD10, PSMD14, PTPA, PTPN13, PTPN18, PTPN7, PTX4, PUS7, PWWP2B, PYGB, PYGO2, QRSL1, QTRT2, RAB1B, RAB20, RAB33B, RAB34, RAB39A, RAB7B, RABL6, RAD18, RAD52, RALA, RARRES1, RARS1, RASA1, RASA2, RASD2, RASL10B, RASL11A, RAVER2, RBM20, RBM44, RBM45, RBP7, RCAN3, RCBTB2, RELT, REM1, RETSAT, REXO5, RHBDD1, RHBDL3, RHOBTB1, RILPL1, RIN3, RINL, RIOK1, RIPK1, RITA1, RMND1, RNASEH2C, RND2, RNF146, RNF2, RNF26, ROGDI, ROM1, RPF1, RPL35, RPL37, RPS11, RPS6KA4, RPS9, RPUSD3, RRP15, RRP7A, RSAD2, RSRP1, RTKN, RUFY2, RWDD2B, RXRG, RXYLT1, RYK, SACK1H, SACM1L, SALL2, SAMD9, SANBR, SAT2, SATL1, SCG3, SCG5, SCN4B, SCTR, SCYL3, SDHB, SDSL, SEC16B, SEC22A, SEPTIN1, SEPTIN14, SEPTIN4, SERPINF2, SETMAR, SEZ6L, SFXN3, SGO2, SH3BGRL3, SH3TC2, SHD, SHISA5, SIAH1, SIK3, SIPA1, SIRT4, SLC13A5, SLC16A14, SLC18A1, SLC18B1, SLC19A1, SLC25A11, SLC25A6, SLC39A11, SLC39A6, SLC43A1, SLC52A2, SLC66A1, SLC66A3, SLC6A12, SLC6A16, SLC9C2, SLCO4A1, SLFN5, SLX9, SMG5, SMIM5, SMPD4, SNAPC2, SNRNP25, SNRNP35, SNRNP48, SNRPB2, SNX14, SNX29, SNX8, SOS1, SOST, SPAG1, SPATA20, SPATA22, SPATC1L, SPINDOC, SPTSSA, SRARP, SRP19, SRR, SRSF12, SRSF7, SS18L2, SSH1, ST14, ST18, STAC3, STAM, STK32C, STX2, STX7, STYXL1, SUMO1, SUN2, SUPT20H, SUPT4H1, SVBP, SVOPL, SYNC, SYNDIG1L, SYNJ2, SYPL2, TANGO2, TAPT1, TARS2, TARS3, TAS1R1, TASOR, TASP1, TBC1D2, TCAF2, TCEAL9, TCP1, TDRD12, TDRD3, TECPR2, TEF, TELO2, TERF1, TEX15, TFAM, TFDP2, TFE3, TFEB, TGFB2, TGS1, THAP5, THEM6, THOC1, TIA1, TICAM2, TIGD5, TINCR, TIPIN, TK2, TKFC, TLCD1, TLE2, TLE6, TM2D3, TM9SF2, TMC4, TMC6, TMCO1, TMEM128, TMEM141, TMEM14A, TMEM17, TMEM201, TMEM209, TMEM225B, TMEM242, TMEM250, TMEM263, TMEM278, TMEM62, TMEM68, TMEM86A, TMEM95, TMPRSS2, TMPRSS5, TMPRSS9, TMX4, TNFRSF6B, TNIP3, TOM1, TOMM20L, TOP1MT, TOPBP1, TP53I3, TP53INP2, TPPP, TRAPPC1, TRAPPC2, TRAPPC3L, TRAPPC6B, TRIM13, TRIM35, TRIM41, TRIM52, TRIM56, TRIM7, TRMT5, TRNT1, TRPM2, TSC22D4, TSEN34, TSLIG2, TSNAX, TSPAN4, TSR2, TSTD1, TSTD2, TTC13, TTC27, TTC32, TTLL10, TTYH1, TTYH2, TXLNA, UBA6, UBE2Q2, UEVLD, UFL1, UGGT2, UPF3A, UQCC3, UQCRQ, USF2, USP33, USP44, VCF2, VEPH1, VHL, VMA22, VRK2, VTCN1, WBP4, WDR54, WDR6, WDR91, WFIKKN1, WFS1, WIPF3, XKR5, XKR8, XPA, XRN1, YAE1, YIF1B, YPEL2, YTHDC2, ZAP70, ZBTB14, ZBTB22, ZBTB25, ZBTB7B, ZC3H8, ZCCHC3, ZCCHC8, ZCWPW2, ZDHHC13, ZDHHC15, ZFAND4, ZFP57, ZFP69B, ZFP82, ZFYVE21, ZMAT3, ZNF135, ZNF136, ZNF14, ZNF140, ZNF174, ZNF20, ZNF213, ZNF225, ZNF23, ZNF230, ZNF248, ZNF251, ZNF254, ZNF30, ZNF335, ZNF33A, ZNF33B, ZNF358, ZNF37A, ZNF385A, ZNF396, ZNF415, ZNF431, ZNF444, ZNF461, ZNF470, ZNF471, ZNF480, ZNF500, ZNF534, ZNF566, ZNF599, ZNF610, ZNF628, ZNF665, ZNF670, ZNF677, ZNF687, ZNF689, ZNF707, ZNF708, ZNF75D, ZNF782, ZNF786, ZNF787, ZNF79, ZNF829, ZNF841, ZNF846, ZSCAN10, ZSCAN18, ZUP1
Column: 41467_2024_49524_MOESM8_ESM.xlsx-Table_S6-HGNC_Symbol

Genes (8): AQP4, GFAP, MAP2, OLIG2, PDGFRA, SNAP25, SYP, VCAN
Column: 41467_2024_49524_MOESM12_ESM.xlsx-Fig1b-Unnamed_0

Paper: PMC11189406
